Paper: PMC6785527
Source: Rummagene, which extracts columns of genes from supplementary tables. Genes are given as human symbols even where the study used another organism, and not in the table's order.

Column: MGG3-7-e00950.nxml--Nearest_gene
Caption: Of the **3**  Loci associated with diastolic blood pressure identified from previous GWAS and results of replication in Entebbe Mother and Baby Study (EMaBS) samplep‐valueMTHFR/NPPBMDM4MTHFRMOV10MTHFR‐NPPBchr1mb25DNM3GPATCH2CDC42BPAWNT3ASDCCAG8AGTMECRTGFB2PIK3R3CD160FIGN‐GRB14PDE1AADCY3SLC8A1GPAT2‐FAHD2CPTMEM194BTNS1PNPT1ACVR1CCYP27A1GYPCARHGAP15ZEB2ZAP70LINC00211FGD5ADAMTS9CAMKV‐ACTBP13CACNA2D2FAM208AMRASSENP2RP11−439C8.2MECOMMAP4TMEM44TRMT10CDLG1UBE2E2ULK4GUCY1A3‐GUCY1B3ENPEPTBC1D1‐FLJ13197PDE5AFGF5UBE2D3STIM2POLNPDLIM5NDST4‐TRAM1L1C5orf56NPR3‐C5orf23EBF1TRIM36CSNK1G3POC5CPEB4KIF2AIRX1HSPA4MAST4ACTBL2SNORD32BPHIPPKHD1SLC35F1PDE10AHFEBAT2‐BAT5RSPO3PLEKHG1VEGFACITED2OPRM1EVX1‐HOXACHST12‐LFNGZC3HC1HOXA3NOS3SHFM1AKR1B10LINC01006GPR20SNX31P11‒273G15.2PTK2SORBS3MTAPHRCT1ZNF462VCLADRB1ADOC10orf107CACNB2PKD2L1BEND7CACNB2(5′)CYP17A1/NT5C2EHBP1L1RAPSN‐PSMC3‐SLC39A13LRRC10BARNTLBDNFMYEOVFLJ32810‐TMEM133PLEKHA7SOX6SWAP70RP11−34N19.1ANO1POLD3ADMATP2B1TBX5/TBX3SBNO1TBX5‐TBX3TBX3CERS5RP11−20D14.4NCOR2NACACDK17RP11−1038A11.3STK38LMBNL2PCDH17PPM1ASNX6RP11‒321F6.1ADAMTS7chr15mb95CYP1A1‐ULK3FURIN‐FESSLCO3A1ZSCAN2PIAS1PPLFBXL19CMIPDPEPIPDP2HAS3WDR90ACEZNF652SETBP1MAPK4STARD6PIEZO2CTAGE1RGL3CCNE1INSRZNF101AKT2AC011518.1PREX1PLCB1JAG1GNAS‐EDN3BTBD3CRYAA‐SIK1
Genes (122): MYEOV, RSPO3, STIM2, CD160, GPATCH2, INSR, PHIP, AGT, TASOR, CDC42BPA, PTK2, KIF2A, MTAP, WNT3A, ACTBL2, OPRM1, NACA, UBE2D3, ENPEP, STARD6, ANO1, NOS3, PREX1, SLCO3A1, MAP4, NCOR2, TNS1, SDCCAG8, CITED2, POC5, NEMP2, EBF1, BEND7, TBX3, PDE10A, SETBP1, PDP2, ZAP70, SENP2, HSPA4, BMAL1, MTHFR, HRCT1, ADO, ZNF462, CMIP, CDK17, JAG1, SBNO1, POLD3, CERS5, FGF5, HAS3, SORBS3, PCDH17, SLC8A1, ATP2B1, SLC35F1, MBNL2, CPEB4, DNM3, SNX6, CTAGE1, CACNB2, PDE5A, BDNF, PLEKHG1, CABCOCO1, SNX31, VCL, FBXL19, MRAS, STK38L, ZEB2, GPR20, MECOM, ADRB1, ULK4, TMEM44, MECR, POLN, TGFB2, CCNE1, PIK3R3, AKR1B10, ACE, SOX6, UBE2E2, PIEZO2, SWAP70, DLG1, VEGFA, ADAMTS7, RGL3, MOV10, BTBD3, ADAMTS9, ZSCAN2, ZNF101, FGD5, CACNA2D2, MAPK4, ACVR1C, TRMT10C, GYPC, ARHGAP15, PNPT1, PLCB1, PPM1A, PLEKHA7, TRIM36, AKT2, PDE1A, CYP27A1, HFE, HOXA3, CSNK1G3, PKD2L1, PPL, EHBP1L1, PKHD1, ZNF652
